Paper: PMC8746747 (part 3 of 6)
Gene lists read by software from the paper's tables and supplementary files (Rummagene). Names were converted to human gene symbols, whatever the organism studied; row order is not kept.

Column: pone.0261242.s009.xlsx-bal_Neutrophils-Unnamed_0
Genes (1469): ABCA1 ABCG1 ABHD5 ACAP2 ACBD5 ACER3 ACO1 ACOT2 ACOT7 ACOT9 ACP5 ACSL1 ACSL3 ACTB ACTG1 ACTN4 ACTR2 ADA2 ADAMTSL4 ADAR ADGRE5 ADH5 ADISSP ADM ADRM1 ADTRP AGPAT2 AGRP AIF1 AK2 AKAP9 AKIP1 AKIRIN2 AKR1A1 AKR1B1 ALAS1 ALDH1A1 ALDH2 ALDOA ALKBH7 ALOX5 ALOX5AP ANAPC11 ANAPC16 ANKRD13D ANKRD22 ANP32A ANP32B ANXA2 ANXA2R ANXA5 AP2B1 AP2M1 AP2S1 APBB1IP APC APEX1 APIP APLP2 APOBEC3A APOBEC3G APOC1 APOC2 APOE APOL1 APOL6 AQP9 ARHGAP18 ARHGAP24 ARHGAP30 ARHGAP6 ARHGDIB ARID4B ARID5A ARL2 ARL5B ARL6IP1 ARL6IP4 ARL6IP5 ARL8B ARLN ARPC1B ARPC2 ARPC3 ARPC4 ASAH1 ASCL2 ATF3 ATF5 ATG3 ATOX1 ATP1B1 ATP1B3 ATP5F1A ATP5F1B ATP5F1D ATP5IF1 ATP5MC1 ATP5MC2 ATP5MC3 ATP5ME ATP5MF ATP5MG ATP5MJ ATP5MK ATP5PD ATP5PF ATP5PO ATP6AP2 ATP6V0C ATP6V0D1 ATP6V0E1 ATP6V1B2 ATP6V1C1 ATP6V1E1 ATP6V1G1 ATRAID AVPI1 AXL B4GALT5 BACH1 BANF1 BASP1 BAX BAZ1A BAZ2B BBLN BCAP31 BCL2A1 BCL3 BCL6 BDH2 BEX3 BEX4 BFAR BHLHE40 BHLHE41 BLOC1S1 BLOC1S2 BLVRA BNIP3L BRD4 BRD7 BRI3 BSG BTF3 BTG1 BTG2 BTG3 BUD23 BUD31 BZW1 C11orf58 C18orf32 C19orf53 C1QA C1QB C1QBP C1QC C1orf162 C3AR1 CALHM6 CALM1 CALM2 CALM3 CAMTA1 CANX CAPG CARD16 CARD8 CASP1 CASP4 CASP5 CAT CBX3 CCDC124 CCDC25 CCDC85B CCDC88A CCL18 CCL2 CCL23 CCL3 CCL3L1 CCL4 CCL4L2 CCL5 CCL7 CCL8 CCND3 CCNI CCNL1 CCP110 CCPG1 CCR1 CCRL2 CCT8 CD14 CD151 CD163 CD164 CD274 CD300E CD300LF CD302 CD37 CD46 CD48 CD52 CD53 CD55 CD59 CD63 CD68 CD69 CD74 CD81 CD82 CD83 CD8A CD9 CD99 CDC37 CDC42 CDC42EP3 CDKN1A CEACAM1 CEBPB CEBPD CELF2 CENPX CEP63 CES1 CFD CFL1 CFLAR CHCHD10 CHD1 CHD2 CHLSN CHMP3 CHMP4A CHMP4B CHP1 CHURC1 CIAO2A CIB1 CIRBP CIRSR CISD2 CISH CITED2 CKAP4 CKLF CLDN7 CLEC12A CLEC2B CLEC4A CLEC4E CLIC1 CLINT1 CLNS1A CMC2 CMPK2 CMTM2 CMTM6 CMTM7 CNBP CNIH4 COMMD6 COMT COPE COPS5 COPS7A COPS9 COQ2 CORO1A COX14 COX4I1 COX5B COX6A1 COX6B1 COX6C COX7A2 COX7A2L COX7B COX7C COXFA4 COXFA4L3 CPE CPVL CREBBP CREM CRIP1 CRTAM CRTAP CRYBG1 CRYL1 CSF1 CSF2RB CSF3R CSNK2B CSRNP1 CST3 CSTA CSTB CTNNB1 CTSB CTSC CTSD CTSH CTSL CTSS CTSZ CUTA CWC15 CXCL1 CXCL10 CXCL11 CXCL16 CXCL2 CXCL8 CXCR2 CXCR4 CYB5A CYB5R3 CYBA CYCS CYP27A1 CYRIB CYSLTR1 CYSTM1 CYTH1 CYTIP DAB2 DAPP1 DARS1 DAZAP2 DBI DBNDD2 DCTN3 DDAH2 DDIT3 DDX18 DDX24 DDX3X DDX60 DDX60L DECR1 DEDD2 DEFB1 DEK DEMA1 DHX58 DIAPH1 DMAC1 DMXL2 DNAJB1 DNAJC19 DNAJC25-GNG10 DNAJC8 DNASE2 DOK2 DPYSL2 DRAM2 DST DSTN DTX3L DUSP1 DUSP5 DUSP6 DYNC1I2 DYNLL1 DYNLT1 EBAG9 ECH1 ECHDC1 EDF1 EEA1 EEF1A1 EEF1B2 EEF1G EFHD2 EGR1 EIF1 EIF1B EIF2AK2 EIF2S2 EIF3E EIF3H EIF3K EIF3L EIF4A2 EIF4EBP1 EIF5B EIF6 ELF1 ELOB EMC4 EMP1 EMP3 ENDOD1 ENG ENO1 ENY2 EPB41 EPN1 EPSTI1 ERBIN ERH ERP29 ESD ESRRA ETHE1 ETV6 EVI2B EVL EZR FABP4 FABP5 FAM162A FAM174C FAM177A1 FAM89A FAU FBP1 FBXL15 FCER1G FCGR2A FCGR3A FCGR3B FCGRT FCN1 FERMT3 FES FFAR2 FFAR4 FGL2 FGR FIS1 FKBP1A FKBP2 FLOT1 FMNL1 FN1 FNDC3B FNIP2 FOLR3 FOS FOSB FOSL2 FPR1 FPR2 FPR3 FTH1 FTL FUOM FYB1 G0S2 GAA GABARAP GABARAPL2 GADD45B GADD45GIP1 GALM GAPDH GBP1 GBP2 GBP4 GBP5 GCA GCH1 GCHFR GDE1 GDI2 GIMAP2 GIMAP4 GK GLDN GLRX GLUL GMFG GNA13 GNB1 GNB2 GNG5 GNPTG GOLGA4 GPBP1 GPD1 GPNMB GPRIN3 GPSM3 GPX4 GRAMD1A GRAMD1B GRINA GRN GSN GSTK1 GSTO1 GSTP1 GTF2B GTF2H5 GYPC H1-10 H2AC19 H2AC6 H2AZ1 H3-3A H3-3B HACD4 HADHB HAMP HAVCR2 HCAR2 HCAR3 HCK HCST HDDC2 HEBP1 HELZ2 HERC5 HES4 HEXA HEXB HIF1A HIGD1A HIGD2A HINT1 HK3 HLA-A HLA-B HLA-C HLA-DMA HLA-DMB HLA-DPA1 HLA-DPB1 HLA-DQA1 HLA-DQA2 HLA-DQB1 HLA-DRA HLA-DRB1 HLA-DRB5 HLA-E HLA-F HM13 HMGA1 HMGB1 HMGCL HMGN2 HMGN3 HMOX1 HMOX2 HNMT HNRNPA1 HNRNPA2B1 HNRNPA3 HNRNPDL HNRNPH1 HNRNPK HNRNPLL HNRNPR HP HP1BP3 HPS5 HPSE HSD17B11 HSH2D HSP90AA1 HSPA1A HSPA1B HSPA4 HSPA5 HSPA8 HSPB1 HVCN1 IAH1 ICAM1 ICAM2 IDO1 IER2 IER3 IER3IP1 IFI16 IFI27 IFI27L2 IFI30 IFI35 IFI44 IFI44L IFI6 IFIH1 IFIT1 IFIT2 IFIT3 IFIT5 IFITM1 IFITM2 IFITM3 IFNAR1 IFNGR2 IGF1 IGF2R IGFBP2 IGSF6 IK IL10RA IL18 IL1B IL1R2 IL1RN IL2RG IL32 IL6 IMP3 INHBA IQGAP1 IQSEC1 IRAK2 IRF1 IRF2 IRF7 ISCU ISG15 ISG20 IST1 ITGAX ITM2B ITSN2 IVNS1ABP JAK1 JAML JPT1 JUN JUNB JUND KAT8 KATNBL1 KCNMA1 KDELR1 KDM6B KGD4 KLF10 KLF2 KLF4 KLF6 KMO KMT2E KPNA5 KPNB1 KRTCAP2 KTN1 KYNU LACTB LACTB2 LAMP1 LAMP3 LAMTOR1 LAMTOR2 LAMTOR4 LAMTOR5 LAP3 LAPTM4A LAPTM5 LARP7 LAT2 LCP1 LCP2 LDHB LEPROT LEPROTL1 LGALS1 LGALS2 LGALS3 LGALS3BP LGALS9 LGMN LHFPL2 LILRA5 LILRB2 LILRB3 LIMA1 LIMK2 LIMS1 LIPA LITAF LMNA LMNB1 LMO4 LNPEP LPCAT1 LPL LPXN LRP1 LRPAP1 LRRFIP1 LRRK2 LSM10 LSM3 LSM4 LSM6 LSM7 LSM8 LSP1 LST1 LTA4H LTAP1 LY6E LY86 LYAR LYN LYSMD2 LYZ MAFB MAFF MAFK MAGOH MAP1LC3B MAP4K4 MARCHF1 MARCKS MARCO MAZ MBOAT7 MBP MCEMP1 MCL1 MCM5 MCOLN1 MCRS1 MCTS1 MCUB MDH1 MDK MEA1 MESD METTL5 MGAT1 MGMT MGST2 MGST3 MIA2 MICOS10 MICOS13 MIER1 MINK1 MIS18BP1 MME MNDA MOB1A MORF4L1 MOV10 MPC2 MPHOSPH6 MPP1 MPV17 MRC1 MRPL11 MRPL18 MRPL20 MRPL23 MRPL27 MRPL33 MRPL34 MRPL43 MRPL57 MRPS16 MRPS18B MRPS18C MRPS21 MS4A4A MS4A6A MS4A7 MSR1 MSRB1 MT-ATP6 MT-ATP8 MT-CO1 MT-CO2 MT-CO3 MT-CYB MT-ND2 MT-ND3 MT-ND4 MT-ND4L MT-ND6 MT1F MT1X MT2A MTDH MTIF3 MTPN MVB12A MX1 MX2 MXD1 MYD88 MYDGF MYH9 MYL12A MYL12B MYL6 MYOF MZT2B N4BP1 N4BP2L2 NAA20 NAA38 NABP1 NACA NADK NAMPT NANS NAP1L1 NAPA NBDY NBN NCEH1 NCF1 NCF2 NCK1 NCKAP1L NCOA7 NCOR1 NDUFA1 NDUFA11 NDUFA12 NDUFA13 NDUFA2 NDUFA3 NDUFA6 NDUFA7 NDUFB1 NDUFB10 NDUFB2 NDUFB4 NDUFB5 NDUFB7 NDUFB8 NDUFB9 NDUFC1 NDUFC2 NDUFS2 NDUFS3 NDUFS5 NDUFS8 NDUFV2 NEDD8 NENF NEXN NFE2L2 NFKBIA NFKBIZ NHLRC3 NHP2 NINJ1 NLRC5 NME2 NME3 NMI NMT1 NOP10 NOP53 NPC2 NPM1 NR1H2 NR3C1 NRBF2 NRIP1 NT5C3A NUB1 NUCB1 NUCKS1 NUDC NUDT22 NUP214 NUPR1 OAS1 OAS2 OAS3 OASL OAZ1 OCIAD1 OGFR OLR1 OPTN ORMDL1 ORMDL2 OSER1 OSM OST4 OXA1L PA2G4 PABPC1 PAG1 PAIP2 PAK1IP1 PAPSS1 PARK7 PARP10 PARP12 PARP14 PARP9 PARVG PATL1 PAXX PCBP1 PCBP2 PCMT1 PCOLCE2 PDCD6IP PDE3B PDE4B PDE4DIP PDLIM1 PDLIM2 PEBP1 PECAM1 PET100 PFDN1 PFDN2 PFDN5 PGAM1 PGD PGK1 PGLS PGS1 PHACTR1 PHB1 PHF11 PHLDA2 PHLDA3 PHPT1 PI3 PIK3AP1 PILRA PIM1 PIM3 PLAAT3 PLAAT4 PLAC8 PLAU PLAUR PLBD1 PLD3 PLEK PLEKHB2 PLIN2 PLK3 PLP2 PLPP3 PLSCR1 PLXDC2 PMAIP1 PML PNPLA6 PNRC1 PNRC2 POLD4 POLR1D POLR2A POLR2E POLR2F POLR2G POLR2K POLR2L POR PPARG PPDPF PPIA PPIB PPIC PPIF PPM1K PPP1CB PPP1R15A PPP1R18 PPP4C PPP4R3B PPT1 PRDX1 PRDX3 PRDX5 PREX1 PRMT2 PRPF38B PRR13 PRSS21 PSAP PSENEN PSMA2 PSMA5 PSMA6 PSMA7 PSMB1 PSMB10 PSMB3 PSMB6 PSMB9 PSMD7 PSME2 PSME4 PSMG2 PSTPIP2 PTMA PTMS PTPMT1 PTPRC PTPRE PTTG1IP PYCARD PYGL PYM1 PYURF QSOX1 RAB10 RAB11A RAB11FIP1 RAB13 RAB14 RAB1A RAB20 RAB24 RAB8A RAB8B RABGAP1L RABGGTA RABGGTB RAC2 RACK1 RAD23A RALGDS RANBP1 RAP1B RASSF4 RBBP6 RBCK1 RBIS RBM3 RBM47 RBMS1 RBMX RBP4 RBX1 REEP5 RELB RESF1 RETN REX1BD RGL1 RGS1 RGS2 RHBDD2 RHOA RHOB RHOH RIF1 RIGI RILPL2 RIPK1 RIPK2 RNASE1 RNASEK RNASET2 RNF13 RNF130 RNF144B RNF149 RNF181 RNF19B RNF213 RNH1 RORA RPL10 RPL10A RPL11 RPL12 RPL13 RPL13A RPL14 RPL15 RPL17 RPL18 RPL18A RPL19 RPL21 RPL22 RPL22L1 RPL23 RPL23A RPL24 RPL26 RPL27 RPL27A RPL28 RPL29 RPL3 RPL30 RPL31 RPL32 RPL34 RPL35 RPL35A RPL36 RPL36A RPL36AL RPL37 RPL37A RPL38 RPL39 RPL4 RPL41 RPL5 RPL6 RPL7 RPL7A RPL8 RPL9 RPLP0 RPLP1 RPLP2 RPP21 RPRD1A RPS10 RPS11 RPS12 RPS13 RPS14 RPS15 RPS15A RPS16 RPS17 RPS18 RPS19 RPS19BP1 RPS2 RPS20 RPS21 RPS23 RPS24 RPS25 RPS27 RPS27A RPS27L RPS28 RPS29 RPS3 RPS3A RPS4X RPS4Y1 RPS5 RPS6 RPS7 RPS8 RPS9 RPSA RRAGC RSAD2 RSBN1L RSL1D1 RSL24D1 RTN3 RTN4 RTP4 RTRAF RUNX3 RWDD1 S100A10 S100A12 S100A13 S100A4 S100A6 S100A8 S100A9 S100P SAMD9 SAMD9L SAMSN1 SARAF SAT1 SCAF11 SCAMP2 SCAMP3 SCD SCIMP SCP2 SCPEP1 SDCBP SDHD SDS SDSL SEC11A SELENOH SELENOM SELENOT SELL SEM1 SENP6 SEPTIN11 SEPTIN7 SERBP1 SERF2 SERINC1 SERINC3 SERPINA1 SERPINB1 SERPINB6 SERPINB9 SERPING1 SERTAD1 SETD2 SF1 SF3A1 SF3A2 SF3B5 SGK1 SGTB SH3BGRL SH3BGRL3 SH3BP2 SHFL SHISA5 SHLD1 SHTN1 SIGLEC1 SKP1 SLAIN2 SLAMF7 SLC11A1 SLC25A13 SLC25A37 SLC25A5 SLC25A6 SLC2A3 SLC31A1 SLC31A2 SLC38A2 SLC3A2 SLC50A1 SLC7A7 SLCO2B1 SLFN5 SLIRP SLPI SMAP2 SMCHD1 SMCO4 SMDT1 SMIM30 SMIM7 SMS SNAP23 SNRPB2 SNRPC SNRPD2 SNU13 SNX10 SNX2 SNX3 SNX6 SOCS1 SOCS3 SOD1 SOD2 SP100 SP110 SP140 SPAG9 SPATS2L SPCS1 SPG21 SPHK1 SPI1 SPINT2 SPN SPOCK2 SPP1 SPSB3 SPTY2D1 SQSTM1 SREK1IP1 SRGAP2 SRGN SRI SRP14 SRSF3 SSR3 SSR4 SSU72 ST13 STAP1 STAT1 STAT2 STAT3 STK17A STMN1 STOM STX11 STX12 STX3 STXBP2 SUCLG1 SUMO1 SUMO2 SUMO3 SUPT4H1 SVIL SYAP1 SYNGR2 SYNRG SYTL3 TAF10 TAF1D TAF7 TAGAP TAGLN2 TANK TAOK1 TAP1 TAPBP TAX1BP1 TBC1D4 TBCA TCEA1 TCEAL4 TCEAL8 TCERG1 TCF7L2 TENT5A TFEC TFPT TFRC TGFBR2 TGM2 TGOLN2 THEMIS2 THYN1 TIMCC TIMP1 TIMP2 TKT TLE5 TLR2 TMBIM4 TMED10 TMED9 TMEM123 TMEM140 TMEM147 TMEM14B TMEM14C TMEM176A TMEM176B TMEM219 TMEM230 TMEM242 TMEM243 TMEM258 TMEM35B TMEM59 TMSB10 TMSB4X TNFAIP2 TNFAIP3 TNFAIP6 TNFRSF14 TNFRSF1B TNFSF10 TNFSF12 TNFSF13 TNFSF13B TNFSF14 TNK2 TNNI2 TOM1 TOMM5 TOMM7 TPM3 TPM4 TPR TPT1 TRAFD1 TRAPPC1 TRAPPC2 TREM2 TRIB1 TRIM22 TRIM25 TRIM38 TRIR TRMT112 TSC22D3 TSC22D4 TSLIG1 TSPAN3 TSPAN4 TSPO TTC39B TUBA1B TUBB TUFM TXN TXNIP TYMP TYROBP UBA3 UBA52 UBALD2 UBB UBC UBE2B UBE2D3 UBE2E2 UBE2L3 UBE2L6 UBL5 UBTD1 UBXN1 UFC1 UGP2 UIMC1 UPP1 UQCR10 UQCR11 UQCRB UQCRC1 UQCRH UQCRQ USP15 USP18 UVRAG UXT VAMP5 VAMP8 VAPA VAT1 VCAN VEGFA VIM VKORC1 VMO1 VOPP1 VPS28 VPS29 VSIG4 WARS1 WDR83OS WIPF1 WSB1 XAF1 XRN1 YBX1 YPEL3 YWHAH YY1 ZBP1 ZC3HAV1 ZEB2 ZFAND5 ZFP36 ZFP36L1 ZFYVE16 ZNF267 ZNF706 ZNFX1 ZNG1B ZNHIT1 ZNHIT3

Column: pone.0261242.s009.xlsx-bal_Plasmablasts-Unnamed_0
Genes (1284): ABCA13 ABCG1 ABHD5 ABI3 ACER3 ACO1 ACOT7 ACP5 ACTB ACTG1 ACTR2 ADA2 ADAM17 ADAMTSL4 ADIPOR1 ADISSP AGR2 AGR3 AGRP AHSA1 AIF1 AK1 AKAP9 AKR1A1 AKR1B1 ALDH1A1 ALDH2 ALDH3A1 ALDH3B1 ALDOA ALOX15 ALOX5 ALOX5AP ANKRD37 ANKRD66 ANP32B ANP32E ANXA1 ANXA11 ANXA2 ANXA5 ANXA6 AP2S1 APIP APLP2 APOBEC3A APOBEC3G APOBEC4 APOC1 APOC2 APOE APPL2 APRT AQP3 ARF1 ARF4 ARHGAP18 ARHGDIB ARL3 ARL6IP1 ARL6IP4 ARL6IP5 ARMC3 ARPC1B ARPC2 ARPC3 ARPC4 ARPC5 ARPC5L ASAH1 ATF3 ATF4 ATF5 ATP1B1 ATP1B3 ATP2C1 ATP5F1A ATP5F1E ATP5IF1 ATP5MC1 ATP5MG ATP5MJ ATP5MK ATP5PF ATP5PO ATP6AP1 ATP6AP2 ATP6V0B ATP6V0C ATP6V0E1 ATP6V1E1 ATP6V1F ATXN7L3B AUP1 AURKAIP1 AXL AZI2 B2M B9D1 BAG1 BAIAP2 BASP1 BBC3 BBLN BCAP31 BCL2A1 BCL2L1 BEX4 BHLHE41 BLNK BLOC1S1 BLOC1S2 BLVRA BNIP3L BOLA3 BRD2 BRI3 BST2 BTF3 BTG2 BUD23 C11orf97 C12orf57 C12orf75 C1QA C1QB C1QBP C1QC C1orf162 C20orf96 C3AR1 CALM1 CALM2 CALML4 CALR CAPG CAPS CAPSL CAPZA1 CAPZA2 CARD16 CARHSP1 CARS1 CAST CAT CBX1 CBX3 CCDC146 CCDC17 CCDC170 CCDC190 CCDC33 CCDC74B CCDC78 CCDC88A CCDC89 CCL18 CCL2 CCL3 CCL3L1 CCL4 CCL4L2 CCL7 CCL8 CCN2 CCND2 CCNI CCR10 CCT2 CCT6A CD14 CD151 CD163 CD164 CD24 CD27 CD302 CD320 CD37 CD38 CD44 CD46 CD48 CD52 CD53 CD59 CD63 CD68 CD70 CD74 CD79A CD81 CD9 CD99 CDC42 CDHR4 CDK2AP2 CDKN1A CDS1 CEBPB CELSR1 CENPM CEP170 CES1 CETN2 CFAP100 CFAP126 CFAP141 CFAP144 CFAP157 CFAP20 CFAP210 CFAP263 CFAP276 CFAP300 CFAP43 CFAP45 CFAP53 CFAP73 CFAP90 CFAP95 CFD CFL1 CFLAR CHCHD2 CHMP3 CHMP4A CHP1 CHPF CHST9 CHURC1 CIBAR2 CIMAP1B CIMAP3 CIMIP1 CIMIP2B CISD1 CKB CKLF CKS2 CLDN3 CLDN4 CLEC12A CLEC2D CLEC4A CLEC7A CLIC1 CLINT1 CLPTM1L CLTA CLU CLXN CNBP CNN2 COA6 COMMD6 COMT COPE COPS7A COPS9 COQ4 CORO1A CORO1C COTL1 COX4I1 COX5A COX5B COX6A1 COX6B1 COX6C COX7C COX8A COXFA4 COXFA4L3 CPE CPNE5 CPVL CRELD2 CRIP1 CRTAP CSNK2B CST3 CSTA CSTB CTNNB1 CTSC CTSD CTSL CTSS CTSZ CUTA CXCL10 CXCL16 CXCL8 CYB5A CYBA CYBB CYC1 CYCS CYP27A1 CYP4B1 CYSLTR1 CYSTM1 CYTIP DAB2 DAD1 DAZAP2 DBI DCPS DCTN2 DDIT3 DDIT4 DDOST DDX21 DDX39A DECR1 DEFB1 DEK DENND6B DERL1 DERL3 DHX32 DMAC1 DNAAF1 DNAAF11 DNAAF4 DNAH10 DNAH11 DNAH12 DNAH5 DNAH6 DNAH7 DNAH9 DNAI4 DNAI7 DNAJB1 DNAJB11 DNAJC1 DNAJC15 DNALI1 DNPH1 DOCK8 DOK2 DPEP2 DPYSL2 DRAM2 DRC1 DRC10 DRC11 DRC12 DRC3 DSTN DTHD1 DUSP1 DUSP14 DUSP5 DUT DYNC1I2 DYNC2I2 DYNLL1 DYNLRB2 DYNLT1 DYNLT4 DZIP3 EAF2 ECRG4 EDF1 EEF1A1 EEF1B2 EEF1D EEF1G EEF2 EFCAB10 EFHC1 EGR1 EHMT1 EIF1 EIF3E EIF3H EIF3K EIF4A2 EIF5A ELF3 ELL2 ELOB ELOC EMD EML4 ENKUR EPHX1 EPRS1 ERGIC3 ERH ERICH3 ERICH5 ERLEC1 ERP29 ESD ESRRA ETHE1 EVI2B EVL EWSR1 EZR FABP4 FABP5 FAM216B FAM229B FAM81B FAM89A FANK1 FAU FBP1 FCER1G FCGR1A FCGR2A FCGR3A FCGRT FDPS FFAR4 FKBP11 FKBP2 FLNA FN1 FOLR3 FOS FOSB FOXJ1 FPR3 FRG1 FTH1 FTL FUOM FXYD3 G0S2 GAA GADD45B GADD45GIP1 GAPDH GBP1 GBP5 GCA GCHFR GDF15 GGH GLDN GLIPR2 GLUL GMFG GMPPB GNG5 GNL3 GOLGA4 GOLIM4 GON7 GPCPD1 GPD1 GPNMB GPR65 GPS1 GPSM3 GPX4 GRINA GRN GSTA1 GSTA2 GSTO1 GSTP1 GYPC H1-10 H1-2 H1-3 H1-4 H2AC11 H2AC19 H2AJ H2AX H2AZ1 H2AZ2 H3-3B H4C3 HAGH HAX1 HCLS1 HCST HDLBP HECTD1 HERC5 HERPUD1 HES1 HES4 HEXA HEXB HINT1 HLA-A HLA-C HLA-DMA HLA-DMB HLA-DPA1 HLA-DPB1 HLA-DQA1 HLA-DQA2 HLA-DQB1 HLA-DRA HLA-DRB1 HLA-DRB5 HLA-E HM13 HMGA1 HMGB1 HMGB2 HMGB3 HMGN2 HMGN3 HNMT HNRNPA2B1 HNRNPA3 HNRNPF HNRNPH1 HOATZ HSBP1 HSD17B10 HSD17B11 HSD17B13 HSH2D HSP90AA1 HSP90AB1 HSP90B1 HSPA1A HSPA1B HSPA5 HSPA8 HSPD1 HSPE1 HSPH1 HYDIN HYOU1 IARS1 ID2 IDH2 IDO1 IER2 IER3 IFI27 IFI27L1 IFI27L2 IFI30 IFI35 IFI44L IFI6 IFIH1 IFIT1 IFIT2 IFIT3 IFITM1 IFITM2 IFITM3 IFT22 IFT27 IFT38 IFT43 IFT57 IGF1 IGFBP2 IGFBP7 IGLL5 IGSF6 IK IL1RN IL32 IL4I1 ILF2 INHBA IQCB1 IQCK IQUB IRF1 IRF4 IRF7 ISCA2 ISG15 ISG20 ITGA2 ITGB2 ITM2B ITM2C JAML JCHAIN JPT1 JPT2 JUN JUNB JUND KCNMA1 KDELR2 KIF21A KIF9 KLF4 KLF5 KLF6 KRT10 KRT18 KRT19 KRT7 KRT8 KRTCAP2 LAMP1 LAMP2 LAMTOR1 LAMTOR2 LAMTOR4 LAMTOR5 LAP3 LAPTM4A LAPTM5 LCN2 LDHA LDLRAD1 LEPROT LEPROTL1 LGALS1 LGALS3 LGALS3BP LGMN LILRB4 LIMA1 LIMD2 LIME1 LIPA LITAF LMAN1 LMAN2 LMO7 LPL LRP1 LRPAP1 LRRC23 LRRC46 LRRC59 LRRFIP1 LRRIQ1 LSM3 LSM6 LSM7 LST1 LTA4H LY86 LY96 LYZ LZTFL1 MAFB MANF MAP3K19 MARCKS MARCO MCEMP1 MCL1 MCM7 MDH1 MDH2 MDK MEAF6 MEF2C METTL26 METTL3 MGST2 MGST3 MIF MKI67 MLEC MLF1 MME MNDA MNS1 MORF4L1 MORN2 MORN5 MRC1 MRPL17 MRPL18 MRPL33 MRPL37 MRPL40 MRPL43 MRPL52 MRPS15 MRPS24 MRPS34 MRPS6 MS4A4A MS4A6A MS4A7 MS4A8 MSR1 MT-ATP6 MT-ATP8 MT-CO1 MT-CO2 MT-CO3 MT-CYB MT-ND2 MT-ND4 MT-ND4L MT-ND5 MT-ND6 MT1E MT1X MT2A MTCH2 MTHFD2 MTIF3 MTPN MUC13 MUC16 MUC4 MX1 MX2 MYBL2 MYD88 MYDGF MYL12A MYL12B MYL6 MZB1 MZT2A N4BP2L2 NAA20 NAP1L1 NAPA NARF NASP NBEA NCEH1 NCF1 NCF2 NDUFA1 NDUFA11 NDUFA13 NDUFA3 NDUFA7 NDUFAB1 NDUFB1 NDUFB11 NDUFB2 NDUFB7 NDUFB8 NDUFC2 NDUFS6 NDUFS7 NDUFS8 NDUFV1 NDUFV2 NEDD8 NEK11 NENF NEXN NFE2L2 NFKB2 NFKBIA NGDN NGRN NHERF1 NHP2 NINJ1 NME2 NME5 NMT1 NOL7 NOP10 NOP53 NOP58 NPC2 NQO1 NRBP1 NSD3 NSUN7 NUCB2 NUCLEOLIN NUDC NUP214 NUPR1 NUSAP1 OAS1 OAS2 OASL OAZ1 OCEL1 ODC1 ODF2L OLR1 OMG OPTN OSCAR OSTC P4HB P4HTM PABPC1 PARP1 PARP14 PBX1 PCBP2 PCOLCE2 PDAP1 PDCD5 PDE4DIP PDIA3 PDIA4 PDIA6 PDLIM1 PDLIM4 PDXK PEBP1 PECAM1 PERP PET100 PFDN5 PFN2 PGAM1 PGK1 PHF19 PHGDH PHLDA2 PHLDA3 PIERCE1 PIGR PILRA PIM2 PIM3 PLAAT3 PLAAT4 PLAC8 PLBD1 PLCG2 PLD3 PLEKHA5 PLIN2 PLP2 PLPP2 PLPP5 PLSCR1 PLXDC2 PMAIP1 PNPLA6 POLD4 POLR2L POU2AF1 PPA1 PPARG PPDPF PPIA PPIB PPIC PPIL6 PPP1CB PPP1R15A PPP1R16A PPT1 PQBP1 PRDM1 PRDX1 PRDX2 PRDX4 PRDX5 PRDX6 PRELID1 PRKAR1A PRKCSH PRMT1 PRMT2 PROM1 PROS1 PRPF38B PRR13 PRR29 PRRC2B PSAP PSMA1 PSMA2 PSMA5 PSMA6 PSMA7 PSMB2 PSMB8 PSMB9 PSMC5 PSMD4 PSMD7 PSME2 PTGES3 PTMS PTOV1 PTPMT1 PTPN6 PTPRC PTPRCAP PTTG1 PTTG1IP PYCARD RAB2A RAB7A RABAC1 RABGGTB RABL2B RAC1 RAC2 RAN RANBP1 RAP1B RBBP6 RBIS RBM17 RBP4 RBPJ REEP5 RELB RETN RGCC RGS1 RHOB RIBC1 RNASE1 RNASET2 RNF130 RNF149 RNF213 RNH1 ROMO1 ROPN1L RPL10 RPL10A RPL11 RPL12 RPL13 RPL13A RPL14 RPL15 RPL17 RPL18 RPL21 RPL22 RPL22L1 RPL23 RPL23A RPL26 RPL27 RPL27A RPL29 RPL3 RPL31 RPL32 RPL34 RPL35 RPL36 RPL36A RPL37A RPL38 RPL39 RPL4 RPL7 RPL7A RPL9 RPLP0 RPLP2 RPN1 RPN2 RPS10 RPS11 RPS13 RPS14 RPS15 RPS15A RPS16 RPS17 RPS18 RPS19 RPS2 RPS20 RPS21 RPS23 RPS24 RPS25 RPS26 RPS27 RPS27A RPS27L RPS29 RPS5 RPS6 RPS9 RRAD RRBP1 RRM2 RSAD2 RSL24D1 RSPH1 RSPH9 RTN3 RTN4 RUVBL1 RUVBL2 S100A10 S100A11 S100A13 S100A4 S100A6 S100A8 S100A9 SAA1 SAA2 SAMD9 SAT1 SAXO2 SCD SCP2 SCPEP1 SDCBP SDF2L1 SEC11A SEC11C SEC13 SEC61A1 SEC61B SEC61G SEC62 SECISBP2 SEL1L3 SELENBP1 SELENOK SELENOP SELENOS SELENOW SEPTIN11 SERP1 SERPINA1 SERPINB1 SERPINB6 SERPING1 SERTAD1 SET SF3B2 SFT2D1 SGK1 SH3BGRL SH3BGRL3 SHFL SHMT2 SIGLEC1 SKA2 SKP1 SLC11A1 SLC15A3 SLC1A5 SLC22A4 SLC25A4 SLC25A5 SLC2A5 SLC34A2 SLC38A2 SLC38A5 SLC3A2 SLC44A4 SLC7A2 SLC7A5 SLC7A7 SLCO2B1 SLIRP SLPI SMARCB1 SMC4 SMCHD1 SMCO4 SMIM14 SMIM19 SMIM22 SMIM30 SNRPB2 SNRPC SNRPD2 SNRPD3 SNRPG SNTN SNX10 SNX2 SNX3 SOCS1 SOCS3 SOD1 SOD2 SOX4 SP110 SPA17 SPAG1 SPAG16 SPAG6 SPCS1 SPCS2 SPCS3 SPEF2 SPG21 SPI1 SPINT2 SPMIP6 SPN SPP1 SQSTM1 SRGN SRI SRM SRP14 SRP54 SRP9 SRPRA SRPRB SRSF2 SRSF3 SSB SSBP4 SSR2 SSR3 SSR4 ST13 STAT1 STAT3 STAU1 STK17A STK33 STMN1 STOM STOML2 STT3A STXBP2 SUB1 SUMO2 SUMO3 SVIL SYAP1 SYF2 SYNE1 SYNE2 SYNGR2 SYTL1 SYVN1 TACSTD2 TAGLN2 TALDO1 TAOK1 TAP1 TAX1BP1 TBCA TCEA1 TCEAL4 TCEAL8 TCF7L2 TECR TEKT1 TENT5C TFF3 TFRC TGM2 TGOLN2 THOC7 TIMM17B TIMP1 TIMP2 TIPE1 TKT TM9SF2 TMBIM4 TMC5 TMED10 TMED2 TMED9 TMEM123 TMEM14B TMEM160 TMEM176A TMEM176B TMEM190 TMEM208 TMEM212 TMEM219 TMEM231 TMEM258 TMEM35B TMEM59 TMPO TMSB10 TMSB4X TNFAIP3 TNFRSF12A TNFRSF17 TNFSF10 TNNI2 TOMM5 TOMM7 TOP1 TOR3A TPI1 TPM4 TPP1 TPPP3 TPT1 TRA2B TREM1 TREM2 TRIM21 TRIM22 TRIM69 TSPAN1 TSPAN19 TSPAN4 TSPAN6 TSPO TSTD1 TTC16 TTC3 TTLL10 TUBA1A TUBA1B TUBA4A TUBA4B TUBB TUBB4B TXN TXNDC11 TXNDC15 TXNDC17 TXNDC5 TXNIP TYMP TYMS TYROBP UBA52 UBALD2 UBB UBC UBE2C UBE2D2 UBE2J1 UBE2L6 UBL3 UBXN4 UCP2 UFC1 UQCR11 UQCRB UQCRH UQCRQ USP18 USP48 VAMP5 VAMP8 VAPA VAT1 VCF2 VCP VIM VKORC1 VMA21 VMO1 VOPP1 VPS29 VSIG4 VWA3B WARS1 WBP2 WDR38 WFDC2 XAF1 XBP1 YBX1 YIF1B YIPF4 YWHAE YWHAH ZBP1 ZDHHC1 ZEB2 ZFP36 ZMYND10 ZNF214 ZNF428 ZNF706 ZNHIT1

Column: pone.0261242.s009.xlsx-bal_Naive_B-Unnamed_0
Genes (1283): ABHD5 ABI1 ABT1 ACAP1 ACOT7 ACP5 ACSL1 ACTB ACTG1 ACTR3 ADA2 ADAM19 ADAM28 ADAM8 ADAR ADD3 ADK AFF3 AGRP AIDA AIF1 AIM2 AKAP13 AKR1B1 ALDH1A1 ALDH2 ALDOA ALOX5 ALOX5AP ANAPC16 ANAPC5 ANKRD12 ANKRD13A ANKRD44 ANXA1 ANXA2 ANXA2R ANXA5 ANXA6 AP2S1 APBB1IP APEX1 APLP2 APOBEC3A APOBEC3C APOBEC3G APOC1 APOC2 APOE APOL3 APOL6 AQP9 AREG ARF5 ARF6 ARHGAP15 ARHGAP17 ARHGAP24 ARHGAP25 ARHGAP4 ARHGAP45 ARHGAP9 ARHGDIB ARHGEF3 ARID4B ARID5A ARID5B ARL6IP1 ARL6IP5 ARLN ARPC2 ARPC5L ASAH1 ATF3 ATF5 ATF7IP ATOX1 ATP1B1 ATP2A3 ATP2B1 ATP5F1E ATP5ME ATP5MF ATP5MG ATP5MJ ATP5MK ATP5PO ATP6AP1 ATP6AP2 ATP6V0B ATP6V0C ATP6V1B2 ATP6V1E1 ATP6V1F ATP6V1G1 ATP8A1 ATRX AXL B2M B3GNT2 BAG1 BANF1 BANK1 BASP1 BATF BAZ1A BBLN BCAP31 BCAS4 BCL11A BCL2 BCL2A1 BIN1 BIRC3 BLNK BLOC1S1 BLVRB BRD2 BRI3 BRK1 BST2 BTF3 BTG1 BTG2 BTN3A2 C12orf75 C1GALT1 C1QA C1QB C1QBP C1QC C1orf162 C5AR1 CACNA1A CALHM6 CALM1 CALM2 CALR CAMK1D CANX CAPG CAPZB CARD11 CASP1 CAT CCDC32 CCDC50 CCDC69 CCDC85B CCDC88A CCL2 CCL3 CCL3L1 CCL4 CCL4L2 CCL5 CCL7 CCL8 CCND2 CCNI CCNL1 CCR1 CCR6 CCR7 CCRL2 CCT7 CD14 CD163 CD19 CD1C CD1D CD22 CD24 CD27 CD2AP CD300E CD302 CD37 CD38 CD40 CD44 CD47 CD48 CD52 CD53 CD55 CD59 CD63 CD68 CD69 CD74 CD79A CD79B CD81 CD82 CD83 CD9 CD99 CDC37 CDC42 CDKN1A CDKN1B CEBPB CEBPD CES1 CFD CFLAR CHCHD2 CHD1 CHD2 CHST12 CHTF8 CIRBP CKLF CKS2 CLEC12A CLEC2D CLEC7A CLIC1 CMPK2 CNBP CNN2 CNP CNPPD1 CNPY3 COBLL1 COMMD6 COPS9 CORO1A COTL1 COX16 COX17 COX5A COX6B1 COX7A2 COX7B COX7C COX8A COXFA4 COXFA4L3 CPNE5 CPVL CR2 CREG1 CREM CRIP1 CRYBG1 CSK CST3 CSTA CSTB CTNNB1 CTSB CTSC CTSD CTSH CTSL CTSS CTSZ CXCL10 CXCL11 CXCL16 CXCL2 CXCL8 CXCL9 CXCR3 CXCR4 CXCR5 CYB561A3 CYBA CYBC1 CYLD CYP27A1 CYP51A1 CYTH1 CYTIP DAB2 DAPP1 DAZAP2 DBNL DCK DDOST DDX5 DDX60 DDX60L DEF6 DEFB1 DEK DERL3 DMAC1 DNAH8 DNAJA1 DNAJC10 DNAJC15 DNAJC4 DNPH1 DOCK10 DOCK8 DOK2 DOP1A DPYSL2 DRAP1 DSTN DTX3L DUSP1 DUSP2 DUSP6 DYNC1I2 DYNLL1 DYNLT1 EAF2 EBI3 EEF1A1 EEF1B2 EEF1D EEF2 EGR1 EGR2 EHD4 EIF1 EIF1AY EIF2AK2 EIF2S2 EIF3E EIF3F EIF3G EIF3H EIF3L EIF3M EIF4A2 EIF4B EIF5A ELF1 ELOB ELOC ELOF1 ELOVL5 EMB EMP1 EMP3 ENDOD1 ENSA EPC1 EPS15 EPSTI1 EREG ERP29 ESRRA ETNK1 ETV6 EVI2B EVL EWSR1 EXOC2 EXOSC9 EZR FAABTP FAAP20 FABP4 FABP5 FAM107B FAM177A1 FAM3C FAS FBP1 FBXO6 FBXO7 FCER1G FCGR1A FCGR2A FCGR2B FCGR3A FCGRT FCHSD2 FCMR FCN1 FCRL3 FCRL4 FCRL5 FCRLA FDFT1 FGD2 FIBP FKBP11 FKBP2 FLOT1 FLOT2 FNBP1 FNDC3B FNIP2 FOS FOSB FPR1 FPR3 FTH1 FTL FUS FUT8 FYB1 GAA GABARAP GADD45B GAPDH GAPT GBP1 GBP2 GBP4 GBP5 GCC2 GCH1 GCHFR GDI2 GK GLIPR2 GLUL GMFG GMIP GNA13 GNG5 GPBP1 GPNMB GPR180 GPR183 GPSM3 GPX4 GRB2 GRN GSTK1 GSTO1 GSTP1 GTF2B GTF2E2 GYPC H1-4 H2AZ1 H3-3A H3-3B H4C3 HAVCR2 HCLS1 HCST HDAC9 HELB HELZ2 HERC5 HERPUD1 HES4 HEXA HEXB HHEX HIF1A HLA-A HLA-B HLA-C HLA-DMA HLA-DMB HLA-DOA HLA-DOB HLA-DPA1 HLA-DPB1 HLA-DQA1 HLA-DQA2 HLA-DQB1 HLA-DRA HLA-DRB1 HLA-DRB5 HLA-E HLA-F HM13 HMGA1 HMGN1 HMGN4 HMOX1 HNMT HNRNPA1 HNRNPA2B1 HNRNPA3 HNRNPDL HNRNPF HNRNPH3 HNRNPU HSBP1 HSD17B11 HSH2D HSP90AA1 HSP90AB1 HSP90B1 HSPA1A HSPA5 HSPA8 HSPB1 HSPD1 HSPE1 HVCN1 ICAM3 ID2 ID3 IDH2 IDH3A IDI1 IDO1 IER2 IER3 IFI16 IFI27 IFI30 IFI35 IFI44 IFI44L IFI6 IFIH1 IFIT1 IFIT2 IFIT3 IFIT5 IFITM1 IFITM2 IFITM3 IFT57 IGFBP4 IGSF6 IKZF3 IL10RA IL15RA IL16 IL1RN IL6 IMP3 INHBA INPP5D INSIG1 IRAG2 IRF1 IRF2 IRF4 IRF7 IRF8 ISG15 ISG20 ITGA4 ITGB1 ITGB7 ITM2B ITSN2 JAK1 JAML JCHAIN JMJD1C JUN JUNB JUND KAT2A KDELR2 KDM5A KHDRBS1 KIAA0040 KIF20B KIF2A KLF2 KLF4 KLF6 KMT2E KPNB1 L3HYPDH LACTB LAIR1 LAMP1 LAMP2 LAMTOR1 LAMTOR4 LAP3 LAPTM4A LAPTM5 LAT2 LBH LCP1 LCP2 LDHA LGALS1 LGALS3 LGALS3BP LGALS9 LGMN LHFPL2 LILRB4 LIMD2 LIMS1 LIPA LITAF LMNB1 LNPEP LPL LRBA LRP1 LRPAP1 LSM2 LSM7 LSP1 LST1 LTA LTA4H LTB LY6E LY86 LY96 LYN LYPLA1 LYSMD2 LYZ MACROD2 MACROH2A1 MAFB MAN2B1 MAP3K8 MAP4 MAP4K1 MARCKS MARCKSL1 MARCO MARF1 MAT2B MAX MBNL1 MCEMP1 MCL1 MCM5 MCOLN2 MCUB MDH1 MEF2A MEF2C MGAT1 MGST2 MGST3 MIA3 MICOS10 MIF MIS18BP1 MKRN1 MNDA MOB1A MPG MPLKIP MPP1 MRC1 MRPL44 MRPS25 MRPS6 MS4A1 MS4A4A MS4A6A MS4A7 MSR1 MT-ATP6 MT-ATP8 MT-CO1 MT-CO2 MT-CO3 MT-CYB MT-ND1 MT-ND2 MT-ND3 MT-ND4 MT-ND4L MT-ND5 MT-ND6 MT1X MT2A MTG1 MTHFD2 MTSS1 MX1 MX2 MYC MYCBP2 MYD88 MYDGF MYL12A MYL6 MYOF MZB1 MZT2A N4BP2L2 NAA25 NACA NAMPT NAP1L1 NAPA NAPSA NASP NCF1 NCF2 NCF4 NCOA3 NCR3 NDUFA1 NDUFA11 NDUFA13 NDUFA3 NDUFA7 NDUFB1 NDUFB2 NDUFB8 NDUFC2 NDUFS5 NEDD8 NENF NEXN NFE2L2 NFKB1 NFKBIA NFKBIE NFKBIZ NFYC NHP2 NIN NINJ1 NIPA2 NIPBL NME2 NMI NONO NOP10 NOP53 NPC2 NPM1 NR3C1 NR4A1 NR4A2 NRROS NSD3 NT5C NT5C3A NUB1 NUP214 NUPR1 NUTF2 OAS1 OAS2 OAS3 OASL OCIAD2 ODC1 OGT OLR1 OPTN ORAI2 ORMDL1 OSTC OTUB1 P2RY10 P4HB PABPC1 PALM2AKAP2 PARP1 PARP10 PARP12 PARP14 PARP15 PARP9 PAX5 PCBP1 PCBP2 PCGF5 PCM1 PDCD6 PDE4B PDIA3 PDIA6 PDLIM1 PDXK PEA15 PEBP1 PET100 PFDN5 PFN1 PGAM1 PHB2 PHF11 PHLDA2 PHYKPL PI4K2B PIK3AP1 PIKFYVE PILRA PIM1 PIM2 PIM3 PKIG PLA2G7 PLAAT3 PLAAT4 PLAUR PLBD1 PLCG2 PLD3 PLD4 PLEK PLEKHF2 PLEKHG1 PLEKHJ1 PLEKHO1 PLIN2 PLSCR1 PLXDC2 PMAIP1 PML PNISR PNOC PNP PNPLA6 PNPT1 PNRC1 PNRC2 POLD4 POLR2L POMP POU2AF1 POU2F2 PPA1 PPARG PPIA PPIB PPM1K PPP1CA PPP1CB PPP1CC PPP1R15A PPP1R16B PPP1R18 PPP2R1A PPP2R2A PPP3CC PPT1 PRDX1 PRKAG2 PRKCB PRKD2 PRKD3 PRMT1 PRR13 PSAP PSIP1 PSMA2 PSMA3 PSMA5 PSMA6 PSMA7 PSMB10 PSMB2 PSMB3 PSMB8 PSMB9 PSME1 PSME2 PTDSS1 PTMS PTPN1 PTPN6 PTPN7 PTPRC PTPRCAP PTPRE PYCARD QRSL1 RAB10 RAB1B RAB24 RAB29 RAB31 RAB8B RABEP2 RABGAP1L RAC1 RAC2 RACK1 RALA RALGPS2 RAN RASAL3 RASGRP3 RB1 RBBP6 RBCK1 RBM39 RBM47 RBMS1 RBP4 RBPJ RCSD1 REL RELB RERE RESF1 RETN REX1BD RFTN1 RFX5 RGCC RGL1 RGS1 RGS10 RGS19 RGS2 RHBDF2 RHEB RHEX RHOA RHOB RHOF RHOH RIC3 RIGI RIPOR2 RNASE1 RNASE6 RNASEK RNASET2 RNF13 RNF130 RNF19A RNF213 RNPS1 ROMO1 RPL10 RPL10A RPL12 RPL13 RPL13A RPL14 RPL15 RPL17 RPL18 RPL18A RPL19 RPL21 RPL22L1 RPL23 RPL23A RPL26 RPL27 RPL27A RPL28 RPL29 RPL3 RPL30 RPL31 RPL32 RPL34 RPL35 RPL35A RPL36 RPL36A RPL37 RPL37A RPL38 RPL4 RPL41 RPL5 RPL6 RPL7 RPL7A RPL8 RPL9 RPLP0 RPLP1 RPLP2 RPS10 RPS11 RPS12 RPS14 RPS15 RPS15A RPS16 RPS17 RPS18 RPS19 RPS2 RPS20 RPS21 RPS23 RPS24 RPS25 RPS26 RPS27 RPS27A RPS27L RPS29 RPS3 RPS3A RPS4X RPS4Y1 RPS5 RPS6 RPS7 RPS8 RPS9 RPSA RSAD2 RSF1 RSRP1 RTCB RTN3 RTN4 RTP4 RUNX3 S100A10 S100A11 S100A13 S100A4 S100A6 S100A8 S100A9 SAMD9 SAMD9L SAMSN1 SASH3 SAT1 SCAMP2 SCARB2 SCD SCIMP SCLT1 SCML4 SDCBP SDF2L1 SDS SEC11A SEC11C SEC61B SEC61G SEC62 SECISBP2L SEL1L3 SELENOH SELENOS SELL SEMA4D SEMA7A SEPTIN1 SEPTIN6 SEPTIN7 SEPTIN9 SERBP1 SERF2 SERPINA1 SERPINB1 SERPINB9 SERPING1 SESN3 SETX SF1 SF3A1 SF3A2 SF3B2 SF3B4 SGK1 SH3BGRL SH3BGRL3 SH3BP5 SHFL SHKBP1 SIDT1 SIGLEC10 SIPA1L1 SIRPA SKP1 SLAMF7 SLC11A1 SLC25A6 SLC2A3 SLC38A1 SLC44A2 SLCO2B1 SLFN5 SLIRP SMARCA5 SMARCB1 SMARCC1 SMC6 SMCHD1 SMDT1 SMIM14 SMIM30 SMU1 SNAP23 SND1 SNRPA SNRPB SNX10 SNX2 SNX20 SNX6 SOCS1 SOCS3 SOD2 SP100 SP110 SP140 SPATS2L SPCS3 SPI1 SPIB SPOP SPP1 SQSTM1 SRGN SRP14 SRSF1 SRSF10 SRSF11 SRSF4 SRSF7 SSB SSR2 SSR4 ST6GAL1 ST8SIA4 STAMBPL1 STAP1 STAT1 STAT2 STAT3 STAT6 STK17A STK17B STK4 STMN1 STX7 STXBP2 SUB1 SUPT16H SWAP70 SYK SYNE1 SYNGR2 SYNRG SYPL1 SYTL1 TAF1D TAGAP TAGLN2 TANK TAOK1 TAP1 TAPBP TBC1D5 TBCA TCEA1 TCEAL8 TCF4 TCF7L2 TENT5A TESC TESPA1 TFEB TFRC TGFBI TGFBR2 TGM2 THRAP3 TIMP1 TIMP2 TKT TLR10 TLR7 TMBIM4 TMEM109 TMEM123 TMEM131L TMEM140 TMEM154 TMEM156 TMEM243 TMEM258 TMEM50A TMSB10 TMSB4X TMX1 TNF TNFAIP3 TNFAIP8 TNFRSF13B TNFRSF13C TNFRSF14 TNFSF10 TNFSF13B TNIP1 TOMM7 TOP1 TOR3A TPI1 TPM3 TPM4 TPR TPT1 TRADD TRAF3IP3 TRAF5 TRAFD1 TRANK1 TREM1 TREM2 TRIM21 TRIM22 TRIM25 TRIM69 TRIR TSC22D3 TSC22D4 TSPAN3 TSPO TTN TUBA1A TUBA1B TUBA1C TUT4 TXN TXNIP TYMP TYROBP U2SURP UBA52 UBA7 UBB UBC UBE2D2 UBE2D3 UBE2I UBE2J1 UBE2L6 UBE2N UBL5 UBXN1 UNC119 UNC93B1 UPP1 UQCR10 UQCR11 UQCRB UQCRQ USP15 USP18 UVRAG UXT VAMP5 VAMP8 VCP VIM VKORC1 VMO1 VOPP1 VPREB3 VSIG4 WARS1 WAS WASF2 WASHC4 WDFY1 WDFY4 WIPF1 WSB1 XAF1 XRCC6 XRN1 YBX1 YBX3 YWHAB YWHAZ ZBP1 ZBTB20 ZBTB32 ZBTB38 ZC3HAV1 ZDHHC21 ZFP36 ZFP36L1 ZNF107 ZNF267 ZNF292 ZNF92 ZNFX1 ZNG1B
